Gene lists read by software from the paper's tables and supplementary files (Rummagene). Names were converted to human gene symbols, whatever the organism studied; row order is not kept.

Genes (5): ACADVL, AIFM1, HSPA9, NDUFS1, SDHA
Column: ADVS-9999-e77046-s001.docx-1-Gene; ADVS-13-e77046-s001.docx-1-Gene

Paper: PMC13487864
